Paper: PMC6242960
Source: Rummagene, which extracts columns of genes from supplementary tables. Genes are given as human symbols even where the study used another organism, and not in the table's order.

Column: 41467_2018_7329_MOESM10_ESM.xlsx-Groups_2h-Unnamed_1; 41467_2018_7329_MOESM10_ESM.xlsx-Groups_2h-Unnamed_10
Caption: Supplementary Data 7
Genes (109): ADAM12, ANXA4, ARFIP2, ARMCX3, BMAL1, BST1, BYSL, C15orf61, CAPS, CBFA2T2, CCL24, CCND1, CD69, CDCP1, CEP131, CHEK2, COQ4, CSAD, CTCF, CTSL, CWF19L1, CYB5D2, DCLRE1C, DPF2, DUSP11, EEFSEC, EID3, ENGASE, EPB41L3, ERLIN2, FTO, GNG2, GPCPD1, GPNMB, HEXD, IFITM3, IL3RA, INTS12, INTS4, INTS9, KANSL3, KCNE1, KIAA0513, LDLRAP1, LENG1, LILRA2, LRRC23, LY9, LZTR1, MAFB, MIPEP, MRRF, MTMR1, NAV1, NDRG2, NHLRC2, NIPAL2, NOL4L, NR1H3, NRIP3, NUP155, P2RY1, PABIR1, PELI1, PELO, PHKA2, PHLDA1, POLL, PPIL3, PRSS21, PSKH1, PTAR1, PTK2B, PUSL1, RAB29, RAD50, RAP2B, REV3L, RNF2, RNF40, RRAGB, RRAS, RSAD1, RSBN1L, RSPRY1, SELENOP, SETD9, SLC19A1, SLC1A3, SLC25A17, SLC25A29, SNCA, STX18, THOP1, THUMPD1, TIMM21, TIMM9, TIMP3, TMEM250, TNFAIP1, TNFSF18, UBE4B, UPF1, UPF3B, VAV3, WDR46, ZNF117, ZNF687, ZNF830

Column: 41467_2018_7329_MOESM10_ESM.xlsx-Groups_4h-Unnamed_1; 41467_2018_7329_MOESM10_ESM.xlsx-Groups_4h-Unnamed_10
Caption: Supplementary Data 7
Genes (198): ACP2, ADAM19, ADAM8, ADSL, AGTRAP, AKT2, ALAS1, APC, APEX1, APOC1, APOE, ARID5A, ASH2L, ATG101, ATIC, ATPAF1, ATXN7L3, BCAT2, BCL3, BLCAP, BTN2A2, CCL1, CCL26, CCL7, CD163, CD1A, CD300C, CD40, CD83, CD99L2, CDYL, CDYL2, CENATAC, CHST13, CLCN6, CLDN1, COMMD9, CRYZL1, CST7, CSTB, CSTF1, CTCF, CTSD, CTSL, CTSS, CXCL10, CXCL3, CXCL9, CYP2S1, DCAF1, DCTPP1, DEDD2, DENND2D, DHX8, DMPK, DOCK1, DPY19L1, DPYSL3, DUSP6, DYRK4, EBAG9, EBI3, EIF2D, ENOSF1, EOLA1, EYA3, FAM3A, FBXO22, FCER1A, FMNL2, FSCN1, FXN, GBA2, GCHFR, GET1, GLRX, GM2A, GP1BA, GPR132, GPS1, H3-3B, HECTD1, HNRNPR, ICAM1, IFNAR2, IL1A, IL1RN, IL36B, IL36RN, INAFM2, ITFG1, ITGA5, LILRB4, LIN7A, LRCH4, LRP1, LTB, MANF, MAPK3, MARCO, MAX, ME1, MED11, MEPCE, METAP1, METTL3, MFN1, MMP19, MRC1, MS4A4A, MSR1, MYLIP, MYO10, NAB2, NADK, NCS1, NDRG2, NECTIN1, NET1, NIT1, NOC2L, NOP56, NPL, NR1H3, NRIP3, OAS1, PALD1, PANX1, PAPSS2, PARP1, PAX8, PER1, PHC2, PKD2, PLAT, PLD3, PLEKHM1, PMP22, PNP, POGLUT1, POU2F2, PPIL2, PPP2R3A, PRSS23, PSAP, PTK2B, RASAL1, RBL2, RBM38, RGCC, RIPK3, RIPOR3, RNASE1, RNASEH1, RNGTT, RSAD2, RTN4, RUFY3, S100A9, SAFB2, SAMD4A, SDAD1, SDR39U1, SERPINA1, SHLD2, SKIC2, SLC23A2, SLC26A11, SLC2A6, SLC2A9, SNX1, SPATA2L, SPSB1, SPTLC1, STAB1, STAT5B, SUCLA2, TAGAP, TBL3, TEX30, TIFAB, TIMP3, TLN2, TLR8, TMEM175, TNFAIP2, TRAF2, TRAF3IP3, TRAF4, TSC22D3, TSPAN4, ULK3, VPS25, WDFY4, ZBTB46, ZDHHC24, ZFP36L1, ZNF638

Column: 41467_2018_7329_MOESM10_ESM.xlsx-Groups_6h-Unnamed_1; 41467_2018_7329_MOESM10_ESM.xlsx-Groups_6h-Unnamed_10
Caption: Supplementary Data 7
Genes (216): ABCA1, ACP2, ADAM19, AGTRAP, AIFM1, AKR7A2, AMPD3, ANAPC10, ANGPTL4, ANXA1, APOE, AREG, ARID4A, ATF4, ATP11B, ATP1B2, BCL2A1, BCL2L1, BMAL1, BRD1, C1QA, C2, CABLES2, CASP9, CCL13, CCL18, CCL7, CD209, CD276, CD300E, CD55, CD59, CDA, CDC37L1, CDYL, CFD, CHST15, CIAPIN1, CIITA, CNIH1, CNKSR3, CNPY3, CTSB, CTSC, CTSL, CUEDC1, CYB561A3, DEFB1, DEPDC5, DGCR2, DHRS9, DHTKD1, DHX29, DTX4, DTYMK, DUSP6, DYSF, EML3, EMP1, ENPP2, ENTPD1, ENTPD7, EPG5, EPS8, ETV3L, EVI2B, EZH1, FAHD1, FAM174C, FCER1G, FN1, FYN, GALNT18, GLB1, GNL2, GPR180, GSAP, GTF2E2, HLA-DOA, HMGCL, HMOX2, HSPA6, HYDIN, IFIT2, IL36B, INPP5D, INTS12, INTS14, IRF1, JADE2, KAT5, KDM5B, KIAA1671, KIFBP, KLF3, KLHDC10, LAIR1, LATS1, LMO4, LYAR, MAFB, MAN2C1, MARCO, MCCC2, MCOLN3, MDGA1, MIDEAS, MINK1, MMP14, MNDA, MRPL3, MRPL37, MRPL40, MRPS30, MTERF4, MTHFD1, NCS1, NEK3, NFKB1, NFKBIE, NHLRC3, NHSL3, NINJ1, NIT2, NME1, NOTCH3, NPL, NRIP3, NSMCE1, NT5E, NUAK2, NUPR1, OFD1, OSGEP, PANX1, PARN, PARP15, PCBD2, PDE7A, PDGFB, PDHX, PDK1, PECAM1, PIH1D1, PIK3R3, PIN4, PIP4K2A, PIP4P1, PLAT, PLCXD1, PLEK, PPP1R7, PRAG1, PROZ, RAB29, RAD52, RAD9A, RANBP3, RCAN3, RHNO1, RHOU, RIN2, RNASE1, RNF130, RNF139, RSAD2, SEC24C, SIK2, SIRAL2, SLC2A3, SLC2A6, SLC7A7, SMPD4, SORBS1, SPIN1, SSTR2, STAG1, STAT5B, STK38L, SVEP1, TAF12, TBC1D3G, TBC1D3L, TBC1D5, TCTN3, TEC, TECPR2, TIMP1, TIPARP, TLR2, TMEM120A, TMEM18, TMEM184C, TMX4, TNFAIP1, TNFAIP2, TNFAIP3, TNFRSF4, TNFSF14, TOB1, TP53I3, TRAF1, TRAF3IP3, TRIAP1, TXNIP, UBR7, UFL1, UGDH, USP1, WDFY2, WTAP, ZBTB10, ZBTB46, ZNF101, ZNF3, ZNF687
